Source: Rummagene, which extracts columns of genes from supplementary tables. Genes are given as human symbols even where the study used another organism, and not in the table's order.

Genes (2013): RAB29, HHEX, PRAM1, SELENOK, PARP11, NBPF10, SLC25A37, TMEM126B, CCDC28A, ASNS, SLC31A2, GTPBP4, NOL7, CARD9, PCBP1, UBALD2, TMEM217, CLMN, ISG15, TFPI2, EIF1B, LIMS1, CFD, GCA, C1QBP, H2BC5, FZD1, GCLM, TMIGD3, SIL1, EPOP, TTYH3, ANK3, CEP135, SKAP2, UBE2T, DLEU7, DTX3L, ELOVL7, FLVCR2, SMN1, SLX4, DCAF6, NOLC1, SNX27, VPS37B, GLG1, ELL2, OLFML2B, CCL7, NDUFAF7, ERLIN2, PIGF, G0S2, PLCB2, SELENOS, VSIR, RAB7B, BRSK1, SUSD6, HSPA8, CSF2RA, CYTH4, ADIPOR1, GRK5, PPA1, TRADD, IGFLR1, MAPK1IP1L, SAMD9L, SETD3, FEZ2, ARID5A, GCH1, ITGAL, COQ8B, MAP7D1, RMI2, PTRH2, KIF3B, ATRN, PAOX, SPINT1, TOP1, PRG2, SMIM3, HSD17B11, APOL2, LIME1, SQLE, C21orf91, SRGAP1, QSOX1, DNAJB6, RAPH1, IL1RAP, PSMB2, RAN, SEMA4D, TP53BP2, NLRC5, SERPINB2, PCSK5, SPINK1, SCML1, PLAU, TAP2, FCGR2B, TMEM14C, PINK1, ARHGEF11, OLFM1, PSME2, YWHAH, NTAN1, CCL19, PLOD1, CLEC1A, FCHO2, ATXN1, STAT4, ZNF503, GNAQ, UBTD1, PARP15, HIP1, TACC1, FARP1, PAQR4, CLN3, SCIMP, FCER1G, DCUN1D3, EBI3, CHN2, GRAMD2B, ATP6V0D1, CACNA2D4, GPX1, CTSZ, STK26, ABCF2, SMAD6, XRN1, PARP9, P4HA2, SPAG9, S100A11, H4C12, RAB32, C3AR1, XAF1, EGR1, IRF1, LRP8, POLR3D, OLR1, HAUS4, INSL3, GNLY, TMEM138, HECW2, ST3GAL4, SYK, CD69, PLD2, HDC, SRP54, TSPAN13, NAAA, STYXL1, SOCS3, WIPI1, SLC8B1, BTBD3, ASB13, PIM1, KDSR, PSMA3, RABGEF1, RPS6KA1, CYB561D1, MMP14, IPO5, CD58, STX3, SMCO4, SLC27A1, ARV1, ANPEP, ZC3H7A, ZNHIT1, SNRPB2, SNX5, NR2C2, PTEN, GMFG, CD14, PGM3, RNPEP, FAM43A, MUCL1, ASCL2, C19orf12, PACSIN2, SLC5A3, SUPT4H1, PPAN, TMEM88, PHF11, SLC5A6, CCL18, MET, PPP2R1B, RGL1, CCL24, HS1BP3, SRA1, BIRC3, ANXA2, MCOLN1, TRAPPC11, CD163L1, SUCNR1, ETV7, BCAT1, SIRPA, IFI44L, RREB1, ARID4A, NFKBIB, DHX58, TFIP11, PSMA5, PUS7, TMEM44, DCTPP1, MAFF, LAPTM4A, SLC43A2, CD300C, LST1, CLN5, CXXC5, GBP3, SLC25A4, TNIP1, PBX4, ARRB1, ACOX3, CISH, TAP1, SUMF1, MARCKS, CHI3L1, PMM2, MPC1, LRRC32, RRP15, USP42, SFXN4, GPX3, FKRP, CD38, JUP, SPRED1, OTULINL, DYRK3, PTPN7, COLEC12, IL23A, GBGT1, HLA-DMA, RNF31, GBP2, AHSA1, WDR37, BEST1, CCR1, ETV5, IRF9, TMEM175, NLRC4, FAR1, PDGFC, LAPTM5, HSPH1, NFKBIZ, TRIM22, CD151, PIP4P2, COMT, UQCC5, RHOBTB3, FCGRT, PDSS1, AP1S2, CHST15, PYCARD, GAA, PARL, CCDC88A, SOD2, HELB, MB21D2, SYNE2, ALPK1, PTPN6, ACOD1, CRYL1, ACAP2, CALM1, ITGB1, ECM1, BTK, PSME4, S100A12, CXCL8, COX5B, GRN, RNF166, VAMP1, BOLA2, NOP16, TNFRSF21, DNASE1L1, ANG, LTV1, NSMCE4A, CD84, MMP10, NDUFAF2, SP110, LILRB2, CDK4, RRAS2, TGIF2, NCS1, SLAMF8, MAP3K4, SOCS1, XBP1, OSBPL11, LSS, IL12A, SBNO2, RCN3, TXLNA, DPYD, PKIB, MMD, TRAK1, DENND5A, KCTD12, PTPN2, VCAM1, TWF2, DNAJB9, RMI1, SLC41A2, B4GALT5, SLC22A1, CLIC1, RAB11FIP1, IL4R, PML, PRKCD, EVI2A, PLPPR2, PLIN2, GDE1, ACSS2, HMGCS1, SEC62, EXO5, AAMDC, BTG3, ZBTB35, ALAD, PPP1R16B, ZMYND8, CDC26, MAPK1, GLIPR1, PTTG1IP, IL10, ITGAM, IL36RN, NAA38, MS4A6A, ITGA3, CAPG, H2BC12, BOD1, REC8, POLR1C, WLS, EPSTI1, SIGLEC7, REEP5, ARFGAP3, SLC6A9, TIMELESS, AIMP2, YPEL3, RPL29, LILRB3, SLC71A2, TMEM97, GINS3, CALML4, CYB5A, TMEM140, HMGB2, ABHD12, SLC38A9, CD33, ZNF683, CD9, TPP1, LYPLAL1, RTN4, CD40, TM4SF19, RUSC2, ADGRE1, P2RY6, CD99L2, IFRD2, GNA12, CXCL16, PARP12, MTMR11, IGFBP4, ARPC2, SDC2, PHACTR1, F3, PBX3, JADE3, IL10RA, CYBRD1, BOK, SLC9A6, HLA-DRB3, VCAN, CPED1, CTNNBIP1, RPUSD4, IFIH1, SH3BGRL3, STAC, LDLR, TEX2, HSPA9, CTSA, STN1, P2RX7, SRXN1, SAT1, SLCO4A1, MTCL2, TNFSF10, PDPN, ADGRE3, CALR, AP1B1, ZBTB48, TP53I3, CCL4, MAPK6, HNMT, PSME1, ZBTB34, DUSP5, KIAA0513, DSC2, AKR1B1, FKBP11, PTTG1, POMP, HSBP1, PUM3, BCL2L1, ZMIZ1, CMTR1, ITGAX, CAT, RPL6, SRPRB, NIBAN1, PRLR, PDE4B, CTPS1, SCARB2, ZDHHC7, PPP1R15A, MERTK, KHDRBS3, TALDO1, SAT2, CBX3, ZBTB43, QPCT, CCL4L1, STAMBPL1, CSTF3, SEC63, ATP6V1F, GPR183, CCR7, BOP1, KLF9, ZNF362, TST, IL32, CCN2, PTPN1, ARHGAP10, TRIM21, CMTM7, LILRB1, SNX3, DPH2, IL2RB, TBC1D7, SLC25A19, PDIA5, MACROH2A1, BCAS2, TNFRSF9, ADGRE5, TBC1D22B, SMARCD1, CDA, TICAM2, REPS2, CCR2, PROCR, GLRX, EIF4A1, HERC5, PHKB, H2AC6, CNPY3, SYNJ2, TICAM1, BAALC, IL12B, ZNFX1, KCTD5, HMOX1, RPL34, EIF2AK2, SLC4A7, CYLD, DNAJC9, APOBEC3G, ALDH18A1, PTGFRN, PIM2, ISG20, LPAR5, TNIP3, RBKS, APOC1, HAPLN3, GABPB1, C1QTNF1, SORT1, RAB37, XPO7, SFXN3, TDRD9, GBP6, BPGM, TLR5, MOB3B, EGR3, PID1, SEC61G, IFT122, ARHGAP19, CYFIP1, CCDC9B, MBOAT7, TMEM158, ALDH3B1, ZDHHC9, CXCL1, DDIT4L, GADD45A, RGS12, LASP1, FGFBP2, PARP14, HIVEP2, NCKAP1L, CRADD, CD86, LMNB2, RTP4, C5AR1, SDCBP, TMEM185B, LPAR1, PIGC, TMEM45B, ICAM1, PDCL3, IFNGR1, JAML, IPO11, GRB2, CYP2S1, AKAP7, MYB, SIGLEC15, GLT8D1, LMBRD1, PRCP, DPEP2, ADCY3, EDN1, HCFC1, RNF213, SH3GLB1, KCNK6, CFAP119, NCCRP1, SLC35F2, CYSTM1, PMFBP1, VPS29, IDH2, CTSS, KLHL12, CNN2, CMTM3, APOE, CD36, NOD2, SLC16A3, ZNF467, PNPLA6, ABCC3, CRTAP, HMGN2, HUWE1, UBL3, SENP5, PPP1R21, UTP4, GNG4, ARID5B, MMP3, IFRD1, RNASEL, CYP3A5, TNFAIP3, ITGAV, PDGFA, ANXA10, GBP4, CXCL9, RASAL1, GMPR2, PTPRE, TIMP2, FRMD6, ZDHHC16, ABCG1, IL17RB, RCAN1, PRF1, AK2, POLR2H, STAT2, INAFM1, GFI1, RAP1GAP2, RNF144A, UBXN11, TLR8, FOSB, KDM2B, TRAF1, CMAS, CXCL13, PIR, ARHGAP9, CD59, NFXL1, PANX1, TSPO, DOP1B, MEX3B, RNF135, STAT5A, ALDH3A2, S100A6, ABHD8, SYNJ1, TMEM163, CES3, PDCD2L, RPS24, B3GALT6, CLDN12, BMP6, EPB41L5, SVBP, SLC12A9, CCDC102A, LSP1, NCSTN, HES4, RANGAP1, STAT1, SUPV3L1, IL21R, BCL6, EXOC1, PCBD1, RIOX1, PAPSS1, FOXJ2, CASP4, AVPI1, NOP14, CDK6, MGST3, ZYX, AGPAT2, FCRLB, FBXO11, DHX37, NAXE, LNPK, CCNA1, PRPS2, IRF7, ATP6AP2, PYCR1, TMBIM1, RORC, THBS1, MPZL1, SLC7A8, PTGIR, SERPINB7, MMP7, DNMT1, CX3CR1, ME1, MMP1, BST1, SLC39A14, CALM2, TIFA, TRIM8, RNF130, PLEKHG1, VASH1, TSEN34, DYNLL2, MAD2L2, H2AJ, UBFD1, PPM1D, CDK19, LY9, TMEM51, PSMD14, RAB31, TNFRSF14, PIK3C2B, CUL1, UNC93B1, MAN2B2, SLC9A9, OLIG1, FAM170B, GATA2, EAF1, TM6SF1, ILF3, LYAR, FOSL1, DUSP1, SPA17, SLC7A5, PLAC8, DHCR7, H1-2, TM4SF1, PNPLA8, IL27, SH3TC1, NIPAL4, NCF1, ODAD3, ARPC5L, DDX60, CALHM2, COX17, RAB34, ETV2, CSNK1E, CYB5D1, ECE1, NDUFAF4, BCL3, TIPE2, NXT1, CDKN2B, FAM220A, IMPA2, LEPROT, CCL3L1, TARS1, MMAA, LAG3, RPP40, AIF1, NDUFA9, TANK, ZNF106, TFB2M, CD7, TXN, MEF2D, SPSB1, IFT38, ARNT2, SERPINE1, GFRA2, MUC1, PLD1, LRRFIP2, BST2, CIAO2A, PLAGL2, EPHA4, RIPK2, ZDHHC14, DNAJC3, RIN1, BASP1, BRCA1, KANK1, TFDP1, CFB, PSAT1, GRAMD1B, CD1E, SPR, CCPG1, NRG1, DBNDD2, SREBF1, ACAT2, CAPZB, IRF4, CYP4B1, NIBAN2, LMNB1, CORO1C, CYB561D2, TEX10, CUEDC1, KIAA0930, CDC42SE2, KCNJ15, SLA, IL18BP, FCAR, GZMB, BHLHE40, LIF, TMEM170A, DRC9, ADAR, DLK2, ELOVL6, NPC2, SERPINF1, MCL1, DLL1, GJB2, APOBR, FAM89B, KCTD6, TBK1, STXBP6, IL12RB2, BKGD, PHYH, ITGB5, TNFRSF18, A2M, PPFIBP2, SLC9D1, ABR, MTMR10, HDGFL3, EZH2, NRBP2, PI3, HTRA1, CYP27A1, ABCC5, YARS1, PLBD2, DNASE2, PARVG, HNRNPF, CEBPD, CSF3R, ARPIN, SNX10, GRPEL1, MAPKAPK2, CXCL2, ZFAND5, NPC1, CST6, PLPP1, NPL, P2RX5, RTN3, ACVRL1, IFNAR2, IER3, TSC22D3, IFI44, MITF, NOP58, ANXA1, WBP1L, ACSL1, KARS1, TMEM144, STK3, ATG4C, NEMP1, RNASEK, ELL3, MAFB, LXN, RAPGEF2, TRIP10, DUSP2, DNER, GPX4, CCL20, ENG, HSP90AA1, C2CD4B, PAICS, CTLA4, DYNLT2B, TUBGCP2, GEM, SNIP1, TIFAB, GPR162, FAM89A, RDH14, TTC4, S100A9, MFSD2A, LRMDA, CTSB, CAVIN3, PLEK2, CLIP2, CDK12, ANO10, DUSP4, XYLT1, GPNMB, ATP6V0A1, NR1H3, FLT3LG, NEXN, RXRA, ZNF185, MRAS, UXT, SULF2, TAX1BP3, TMEM170B, HK3, FBXO2, RAP2A, KDM3B, NIPA1, LPIN1, JKAMP, TRAFD1, CEBPA, FEZ1, PELO, UBE2J1, OSCAR, CD1B, CCND1, RRS1, IL15RA, NAMPT, YARS2, LGALS2, POLR3GL, RNF144B, TVP23B, HSPB1, ADA2, NRP2, TNFSF9, ZC3HC1, YIF1B, OSBPL8, PFKM, DAB2, SLC16A5, NBN, TMEM38B, RDX, CGGBP1, EARS2, OAS2, AP2M1, PFDN5, DCANP1, MNDA, TMEM59, PRR32, SHTN1, PSMB9, KMO, TNFRSF1B, PLA2G15, TYMP, HLA-DRA, STOM, CLTA, RNF217, ITK, UBAC1, MS4A14, BACC1, LPL, MYO18A, CCL2, CCM2, PLEKHO2, CXCL3, FHL3, RAB5C, VIM, TLE4, OPTN, EFCAB11, IFFO1, CD300LF, PDLIM7, SIGLEC10, CYP1B1, CCRL2, UBASH3B, ARL4A, SPC24, ARL5B, EEPD1, HOMER3, RAB30, GART, ERCC1, NT5E, ZSWIM6, S100A8, NSF, ACER3, FPR3, ZNF490, SORL1, SNTB2, PSMD12, TMCO1, FES, SIGLEC9, LGALS3BP, AIM2, TMEM218, RILPL2, EIF1, ARHGAP26, FKBP2, CRIP1, PGD, MFSD1, LRPAP1, LFNG, ACOX1, RAP1GDS1, WDR12, AHCY, DRAM2, KBTBD8, MCCC1, PFN1, CPT2, TPMT, GLMP, FNIP2, FUCA2, IL1A, VCL, HRK, DRC2, P2RY11, ZEB2, RPF2, SPI1, ALOX5AP, DEF8, TCEAL9, CD70, NOTCH3, LAMP2, OSTF1, MRPL12, CAB39, LYRM1, KLRD1, ANKRD50, UBR4, DPYSL2, PUS3, CCL14, ILF2, MICALL1, CCDC112, ST14, CD80, TRAF4, OSGIN2, CYB5R1, CSRNP1, DUSP6, ABTB2, TPK1, FUCA1, VAMP8, LRRC26, APAF1, LPAR6, GLRX3, LY96, GPR132, RNASE6, GAB3, GBP1, PACSIN1, ABI3, HLA-F, PLXNB2, SLC27A3, PRDX1, OGFRL1, PSMB8, PSMA4, ZBTB32, FZD2, COMMD3, RRAD, RIN2, MSMO1, CLEC4A, NHP2, H2BC21, NT5DC2, DERL1, NFKBIA, PRDX4, MANBA, SDSL, ARMC10, STRADA, ADAMDEC1, CDKN1A, VAMP3, TRAF3IP2, NECTIN2, LTA, SDE2, STAB1, COLGALT1, AP2S1, IFNG, HAND1, ZC3H12A, MILR1, ATG101, NPEPPS, ZBED2, ATOSB, CD83, ADORA2A, TNFRSF4, CKB, MYO1B, TMEM176A, NME1-NME2, SLC37A1, OSM, ALDH1A1, SLC8A1, TBC1D9B, MAP3K8, ERMP1, PC, TBC1D24, DESI1, HIVEP1, NOP2, AKR1A1, TMEM219, CFP, MMP28, MYO1G, TMEM176B, ETS2, BYSL, MNT, ITGB2, MSRA, TRANK1, CTNNA1, VAV3, UPP1, CTSD, PLD3, VMO1, GALC, CXCR6, TMBIM4, SLC23A2, FPR1, AK4, CBL, HLA-DPB1, PSTPIP1, MTHFS, MXD1, IFI30, DERA, CR2, IKZF4, RAB3IP, OSBPL1A, CHD9, NAPSA, MOV10, SEPHS2, ARL6IP5, NIP7, LYZ, HES1, BATF3, NOP56, GAPT, OPLAH, TNFAIP6, PI4K2A, LOXL3, SLCO2B1, SLC25A24, SGPP2, ANXA11, ZNF593, TDRD7, RTF2, STARD10, NEK6, GSTP1, IER5L, DAGLB, EMP3, SLC16A6, IFIT3, ADAM19, ARHGAP18, TADA3, GCSAM, OAS3, MARCKSL1, DAPK1, MRPL14, TLR6, RASD1, CAPN2, LHFPL2, SMG1, PTGS2, USP12, ABL2, GOSR2, CASP1, MIS18BP1, GNG8, MKNK1, CCDC93, NR2C2AP, CMSS1, RPS6KA2, PLAUR, NOTCH2, NPM3, UBE2L6, IL1B, BTF3L4, CTSH, ZNF485, TMEM64, FAM156A, DDX10, MTHFD1L, OTULIN, TANGO2, ZMYM6, SIPA1L2, RXYLT1, CLDN23, GPBAR1, MID1IP1, IDH1, RCL1, FURIN, SERPINA1, ACP5, PPT1, SERPINB8, FGGY, MTERF3, SLC29A3, FAM156B, CTDSP1, ST3GAL6, ADORA3, MAN2B1, IL6, SOS1, G6PD, TNFRSF1A, MGST2, SUN2, CTSC, NCEH1, ABCF1, TAPBP, COG4, APOL3, ACP2, SLC25A22, VENTX, MYNN, MRPS30, TMEM87A, RCN1, TMEM52B, SEMA4A, YIPF1, NFIX, ZDHHC6, STX6, RHOT1, CRISPLD2, DCPH1, OGG1, RPS27L, PPRC1, TTLL4, RGCC, GPATCH4, STX11, UBD, ST8SIA4, ATG3, MAPKAPK3, RHBDD2, GNS, IL24, IGSF6, AEN, ARF4, IRF8, GLE1, METTL1, WAS, HSP90AB1, LGMN, TNFSF4, C1QC, IARS1, TK2, POLD2, SCPEP1, CD52, RRAS, NKX3-1, BANP, ARHGDIB, POMGNT1, GPR84, SLC66A2, FPR2, ATP6V0E1, RPIA, IL5, COQ10A, ANKRD33, ELOVL1, CCL3L3, HEXB, IFI35, HEBP1, SEMA6B, SPG21, EBNA1BP2, HSPBAP1, FOXO4, IL22, FOXN3, GDPD5, CEPT1, HCST, EMC6, RRAGC, CD82, ANKRD22, MX1, SOCS2, RBM28, HCAR2, HLA-DPA1, XPO5, CKLF, SLC27A2, BCL2A1, NAGA, CXCR5, TBC1D14, CCL13, CATSPER1, YPEL4, RRP1, ADAM9, PPBP, ARSD, USB1, FNBP1L, PIN4, ADAP2, SLC35E3, SLC66A3, TNS3, SLC36A1, CEACAM1, DNAAF1, HSD3B7, NCF2, FASTKD4, SLCO3A1, CA2, HS3ST1, SMIM14, NUFIP2, BIRC2, EPB41L3, PPM1L, NR4A2, GASK1B, NAGK, CLEC4E, MGME1, POR, SMS, LITAF, PPARG, CTSL, SLC39A8, ARRB2, BRI3, TRPM4, CD209, LGALS1, AGK, ADCY7, NLRP12, MYADM, ARHGAP22, LRRK2, GPR137B, LTBP2, KIAA0040, KDELR1, ELK1, ASGR1, S100A10, ACAA2, PUS1, DDX60L, RNF13, FAS, PDK4, ARF5, SP100, FOLR3, LACTB, MGAT5, JUNB, PLA2G7, COTL1, ARPC4, ASPHD2, ARAP3, NABP1, ICOS, APOBEC3F, LRRC25, YBX3, MYO1F, UBQLN4, PIGM, TMBIM6, UBTD2, SNX2, HNRNPAB, RNASE4, COP1, CFLAR, NCOA4, CCL3, CMTM4, H2AC19, IL18R1, PTGS1, GAR1, CREBL2, MAFG, ZC3H12C, OLIG2, MPP1, SERF2, EBF1, MSANTD3, ATXN2L, HTRA2, NOCT, LAIR1, NKD2, IMP4, CTRL, HLA-DMB, FAM53A, TTC27, AMER1, ZNF217, IFITM1, RPL39L, SDCCAG8, MBNL2, BLM, IRF2BP2, TRIM56, RHOH, CXCL10, PAFAH2, FLRT2, CYBB, TSHZ3, WHAMM, LACC1, TCAF2, MYL6, RTL5, WDR4, TMEM164, PAK1, IL10RB, UCK2, COL23A1, GFPT1, ID2, RRP12, TMEM121B, SMPDL3A, ELMO2, RMC1, NUP214, MAMLD1, VARS1, CORO1B, DDX39A, CYB561A3, IL4I1, FAAH2, TENT5C, WARS1, EMG1, SLC6A6, PGAP1, NETO2, RIOK1, VPS45, CEMIP, PAG1, C1orf162, MTHFD2, DNPEP, HELZ2, MS4A4A, PSAP, TATDN3, VWF, THOP1, RGS1, RASSF4, TXNRD1, IRAK3, TIPRL, DGKD, STAT3, DDAH2, FBXO6, DAZAP2, ZDHHC18, CD68, MYBPC3, H1-10, HCLS1, GTF2B, CHLSN, SHMT2, PPP2R3A, IFT52, COMMD7, ARHGEF18, RHOA, SLC7A1, CD163, MITD1, BCAR3, KLF2, ARSG, PEA15, PLIN3, SERPINB1, EXOC2, LPCAT2, LILRA2, INKA2, SERPINB9, SIRPG, TYROBP, PYGL, PPP3CC, RBM17, IL2RA, CHST13, GPR68, EIF4G1, PRNP, AGTRAP, CD4, DRAM1, MT2A, CDYL2, BLVRB, DMXL2, BAZ1A, PMP22, TRPS1, PRMT5, GNL3, MRPS17, LYPD1, PHF2, HEY1, RHEBL1, GLUL, DHRS4, RAB2B, GPR35, TMX4, CASP7, U2AF1, IDO1, FILIP1L, RCBTB2, TIMM23, IL19, ARPC1B, HVCN1, TRMT5, UQCC2, AOC1, PIP4K2A, FNDC3B, EGR2, TNIP2, TLR4, TLN1, MS4A7, MRPS6, CLTB, ADAMTSL4, CYBA, GORASP1, TSR1, IL13RA1, ID3, RCC1, TRIM69, SRM, BAZ2B, FCN1, DOCK2, LMO2, MAPK3, ZNF385A, LONRF1, FMNL2, SH3BP1, PICALM, PLGRKT, ATP6AP1, KYNU, TOMM40, IL1RN, STOML2, PRKCB, DBP, MRTO4, CLEC7A, GSAP, ELOA, HSD17B4, TXNDC12, MXRA7, ATF5, CELF2, PRKAG2, HK1, CAMK1, LIPA, COL7A1, CMKLR1, SLC49A4, TNFSF14, NME1, SLC35F6, NMT2, CASP5, ITGB8, GPSM3, IL16, MCEE, CPQ, SEH1L, CCDC50, CD19, SLC46A3, ATG7, LAMTOR4, GLB1, CSF2, BRMS1L, ACOT13, FSCN1, C5AR2, RSAD2, CDH1, CSRP1, SLFN13, NCDN, PWP1, LIMK2, CST3, IFNGR2, CSF3, AHNAK, PARP3, TNFSF15, ARPC5, C11orf96, ZFYVE27, FOS, FAM174A, IFNAR1, SRSF2, PNO1, NSUN2, HERC6, ARHGAP30, SLC11A1, FRAT2, PILRA, APLP2, DHDDS, CKS2, ABCA1, LAMTOR2, CTAGE6, SLC37A3, DCAF12, GNG11, FBP1, KLHL3, FAM20C, CDCA4, IDS, RGS19, KIAA1191, SHB, CNPY2, RASSF10, XCL1, IPO4, H1-0, MMUT, CEBPE, CCND2, TMEM208, KDM6B, HBEGF, DENND4A, RASSF2, MEGF9, ITM2B, ALDH2, DDX47, ACSL5, NUDT3, PHLDA2, ZNF366, ABHD17C, TRAF2, SP140, SSBP2, PLEK, GRAMD1A, ITFG1, B4GALT4, MIF4GD, SLC44A1, IL17RA, ARSB, RELB, CD300LB, ESYT1, APBB3, GLIPR2, PPAT, CD274, FGL2, MPEG1, SIGLEC16, HSH2D, GNAI2, H3-3A, GBP5, VPS26B, SLC50A1, NDFIP2, PLXND1, DOK2, DPH3, IL20, GADD45B, BATF, IFTAP, DUSP23, PLXDC2, PECAM1, RBBP8, CNOT9, NFKB2, SZRD1, LYL1, AQP9, LUZP1, IRAK2, ZBED1, TBXAS1, EPHB2, CLEC5A, ATL3, ITGA1, CNKSR3, AP4E1, PPM1F, COQ10B, LRP1, POP1, IER5, HCAR3, FTSJ1, HMG20B, TAF4B, DNAJA1, NCF4, DAGLA, OAZ2, TNF, CPVL, EVI2B, TNFAIP2, MMP9, CCL1, ST3GAL5, RBCK1, PPM1M, EFHD2, EMILIN2, FERMT2, GPAT3, SLAMF7, GLUD1, TYMS, DDX21, SNX30, RGS10, BRIX1, SLAMF1, LMNA, PFKFB3, CASZ1, ZBTB24, APOC2, NISCH, CAMSAP2, OPRL1, ZMYND15, BIN1, TFRC, RNASE1, CBLN3, RARA, PAK1IP1, GAS7, S100A4, ACOT11, COXFA4L3, STAG3, RGS16, SH3BGRL, PMAIP1, ELMOD2, CDC42EP3, LRP3, ALDH1A2, CWF19L1, C1orf54, GRWD1, LILRA6, ABHD6, CTDSP2, TRIB3, PLBD1, IL36G, REXO2, PLAAT4, TGFBI, SLC38A6, UGCG, TNFRSF25, TXNIP, RAC1, TREM2, NUB1, PLXNC1, MCOLN2, NEU1, IGFBP7, YRDC, GSN, CCT7, TLCD1, NFKB1, SGPL1, SELENON, TPST1, LTA4H, CSF1R, GSDMD, RTN1, NRAS, ELOC, LRCH4, BAIAP2L1, PRMT1, PLCG2, EHD1, INPP1, UCP2, LRFN3, CCT2, PTGER4, PTAFR, PSMA1
Column: mmc1.xlsx-Supplementary_Table_1-Unnamed_8
Caption: Supplementary data 1

Genes (337): PIGC, XAF1, VASH1, BEST1, NIPAL4, RXRA, CR2, ASNS, IRF8, ZMYND15, POLR1C, SLC35F2, MSRA, SORT1, SLC44A1, ETV7, IDO1, RAB11FIP1, TBXAS1, GBP3, CD14, YPEL4, MAMLD1, SERPINF1, S100A12, CD19, PECAM1, HMOX1, IFNG, IMPA2, PIK3C2B, TMEM170B, PLBD1, CYP1B1, TSPO, HOMER3, ALDH2, NAGA, TIFA, TGFBI, IFIH1, NCEH1, ELL3, RAB32, CYP2S1, SP110, APOL2, PTGS1, STAT1, SLC16A5, RTN1, OTULINL, RAB30, KBTBD8, MET, GDE1, SLC25A4, PLAU, RASSF4, CXCL9, PTAFR, CATSPER1, ADAR, NCOA4, MITF, CD300LF, CCPG1, RTN3, LRRC25, CARD9, PGM3, IRF9, SIGLEC9, RORC, MAPKAPK3, CXCR5, NOD2, PARP12, TIMP2, P2RX5, EPB41L3, ADAP2, FCGRT, PICALM, ACSS2, GSN, CSF2RA, EPSTI1, UBTD1, SH3BGRL, MPEG1, CD40, TTYH3, ALDH1A1, TST, NRG1, ISG15, OAS3, HSPA8, CD163, TAP1, BST2, FBXO2, NIBAN2, OAS2, SPRED1, SIGLEC7, PDGFC, CSF1R, VAMP3, HES4, PPP3CC, CLEC7A, THBS1, EIF2AK2, NLRP12, MX1, MRPS17, CYFIP1, PLIN3, IFI44, SLAMF1, CXCR6, VWF, RNF217, ANO10, DTX3L, PSME4, RSAD2, NUB1, PYCARD, IL4R, GAS7, CNPY2, HNMT, PSME2, GASK1B, CD33, XBP1, ITGB5, PAOX, OSCAR, MS4A6A, KIAA0513, PLAC8, GNLY, STAMBPL1, BCAR3, PARP14, SH3TC1, H1-0, RTP4, CBLN3, FCN1, HERC6, ZNF385A, TDRD7, CORO1C, DPYSL2, SP140, IFIT3, FKBP11, PARP15, CYP27A1, GBP1, NIPA1, PMP22, FCHO2, UBE2L6, KLRD1, KIAA0040, IRF4, RRAS2, GPX1, DDX60, ARHGEF11, QSOX1, ALDH3B1, LTA4H, H2AJ, KCTD12, FCAR, BRI3, CYBRD1, RIN2, ASGR1, TNFSF10, CCN2, LEPROT, TSPAN13, TRIM22, TRANK1, MFSD1, DHX58, PLXDC2, AIM2, ATP6AP2, BIRC3, CD36, VCAN, OLR1, C5AR1, DDX60L, ZNF485, OLFM1, MMP9, C19orf12, SLC5A3, SPINT1, OPLAH, HLA-F, LOXL3, GLIPR2, CASZ1, AGTRAP, EBF1, CST3, MOV10, RHEBL1, MGST2, STAB1, ZFAND5, DUSP6, TP53I3, LAG3, SPR, GNAQ, ZNF185, CD70, GLUL, EEPD1, SLAMF7, GFPT1, PLAAT4, IRF7, SMPDL3A, CD274, IFI44L, SLC27A1, GPR162, YARS2, ITGAM, SLC8A1, PLXND1, APOBR, ASB13, TPP1, RNF130, STAT2, PML, LILRA2, RGS10, CHN2, ST3GAL6, ASPHD2, PID1, ABCC3, EBI3, S100A8, GBP5, RMC1, HK3, CCDC50, VIM, HSPH1, SLC49A4, FLVCR2, CEBPA, LMNA, ZMIZ1, GLB1, NEK6, ARID5B, CMTM4, PRAM1, NR2C2AP, GBP4, LRP1, ZYX, VCL, TMEM158, YWHAH, CTNNA1, SP100, PARP9, PHF11, CUEDC1, DNAJA1, IGFBP4, G6PD, ANPEP, TNFAIP6, MMAA, ADAM19, AP1S2, ZBED2, CFP, RHOH, GRN, VENTX, PPARG, GFRA2, TAP2, CPVL, CTNNBIP1, GOSR2, AIF1, CDA, ZBTB32, ARAP3, PLD3, CTSA, BST1, PLEKHG1, HERC5, PLXNB2, EMILIN2, ADAMTSL4, IFITM1, LRMDA, MCOLN2, LGALS2, SAMD9L, CD38, MAFB, CORO1B, TRIM56, S100A4, FAM20C, ZNF503, SULF2, ISG20, ATRN, PDLIM7, NPL, CD68, GPBAR1
Column: mmc1.xlsx-Supplementary_Table_1-Unnamed_18
Caption: Supplementary data 1

Paper: PMC7959679 (part 2 of 3)
